Paper: PMC9414309
Gene lists read by software from the paper's tables and supplementary files (Rummagene). Names were converted to human gene symbols, whatever the organism studied; row order is not kept.

Column: pathogens-11-00839.nxml--Gene_ID
Caption: There were 12 differentially expressed genes between challenged and non-challenged birds (p < 0.05, **Table 3**)  Genes that were differentially expressed between NC and PC cecal tonsilsSCNN1BPLA2G4EL2ABCG8SCDVNN2CLCA1LOC425137FBXL13PDE9AC1orf106FADS2LOC12111060
Genes (9): ABCG8 CLCA1 FADS2 FBXL13 INAVA PDE9A SCD SCNN1B VNN2
